Paper: PMC12187168
Gene lists read by software from the paper's tables and supplementary files (Rummagene). Names were converted to human gene symbols, whatever the organism studied; row order is not kept.

Column: Supplementary_material-Suppl.4-s4.xlsx-Sheet1-Unnamed_1
Genes (82): ADA ADGRG1 ANGPT1 ANGPT2 ARG1 CA9 CCL13 CCL17 CCL19 CCL2 CCL20 CCL23 CCL3 CCL4 CCL7 CCL8 CD244 CD27 CD274 CD28 CD4 CD40 CD40LG CD5 CD70 CD83 CD8A CRTAM CSF1 CX3CL1 CXCL1 CXCL10 CXCL11 CXCL12 CXCL13 CXCL5 CXCL8 CXCL9 DCN EGF FASLG FGF2 GZMA GZMB GZMH HGF HMOX1 ICOSLG IFNG IL10 IL12RB1 IL13 IL15 IL18 IL2 IL33 IL4 IL5 IL6 IL7 KIR3DL1 KLRD1 LAG3 LAMP3 MMP12 MMP7 NCR1 NOS3 PDCD1 PDCD1LG2 PGF PTN TEK TNF TNFRSF12A TNFRSF21 TNFRSF4 TNFRSF9 TNFSF10 TNFSF12 TNFSF14 VEGFA
